Paper: PMC8299467
Source: Rummagene, which extracts columns of genes from supplementary tables. Genes are given as human symbols even where the study used another organism, and not in the table's order.

Column: fmolb-08-690151.nxml--Parameter
Caption: prognostic subunits and typical biomarkers of TIICs using the GEPIA database. As shown in **Table 2**  Correlations between significant prognostic Arp2/3 subunits’ expression and biomarker expression of subsets of TIICs in HCCRB cellCD79ACD8CD8BTh1STAT4STAT1TNFIFNGTh2STAT6IL-13STAT5ATh17IL-17ATregCCR8TGFB1NeutrophilsCCR7CD66bM1 macrophagesPTGS2IRF5M2 macrophagesVSIG4MS4A4A
Genes (9): ACTR2, ACTR3, ARPC1A, ARPC1B, ARPC2, ARPC3, ARPC4, ARPC5, ARPC5L

Column: fmolb-08-690151.nxml--Types_of_TIICs
Genes (18): CCR7, CCR8, CD79A, CD8B, CEACAM8, IFNG, IL13, IL17A, IRF5, MS4A4A, PTGS2, STAT1, STAT4, STAT5A, STAT6, TGFB1, TNF, VSIG4
